Gene lists read by software from the paper's tables and supplementary files (Rummagene). Names were converted to human gene symbols, whatever the organism studied; row order is not kept.

Genes (89): SPDYA VPS25 ARSF RPF2 AVPR1B MFN2 TEX14 TFCP2 HOXD1 MB21D2 TMEM79 L1TD1 TMPO TNFRSF13C TAF15 ALG9 PLPP6 ZFPM2 SNTB2 C16orf54 PKP4 DMTN PIAS1 QARS1 SLC22A4 CRISP2 SWT1 FAM47A DDX3X ADAMTSL2 ALMS1 STK40 FHL2 SLC60A2 PLOD1 DTD1 DNAJC10 SCUBE3 CXCL5 C2orf72 RSRP1 ACADL GGT5 TDG ZNF782 NSRP1 ARHGAP31 MIB2 PRR11 MRC1 CTSF MYCN RPTN MUC4 METTL9 ALB RGS3 PLCG2 IBA57 MELK CHST9 GTPBP8 MED30 NSUN4 LRRC20 EPHA5 PPFIBP1 BLTP2 TUBGCP6 BCAS2 PLXNA1 SMG8 CRB1 ARHGAP17 BBS4 ZNF541 ESCO2 ASXL2 COQ10A NMD3 SCN11A DZIP3 GRIN1 LRRFIP1 PXT1 UBE2N BMP15 BLNK KAT8
Column: 12879_2025_12307_MOESM1_ESM.xlsx-100_Significant_proteins-Only_Gene

Paper: PMC12802228
